Paper: PMC6485096
Gene lists read by software from the paper's tables and supplementary files (Rummagene). Names were converted to human gene symbols, whatever the organism studied; row order is not kept.

Column: 40478_2019_Article_705.nxml--Lightgreen_module
Caption: strongest positive or negative correlation with disease severity and cortisol are depicted in Table **5**  Genes most strongly associated to cortisol levels and disease durationGene1CHODLSLC16A6DEFB1PSPHMYBGDF10CST7CNTN3HOXA6NBR2GNG7SFPQAPCSNX8COL20A1CTTNBP2NLRAI14ADAM10
Genes (10): ASPM, BPI, CCN6, CST7, DEFA4, DLGAP5, NLRP12, RGL4, S100P, VSTM1

Column: 40478_2019_Article_705.nxml--Tan_module
Genes (10): CACYBP, CHORDC1, DNAJA4, DNAJB4, GCNA, HSPA4L, HSPD1, HSPE1, HSPH1, P4HA2

Column: 40478_2019_Article_705.nxml--Unnamed_9
Genes (9): COG1, MAGED1, NFU1, NIT2, PRMT7, RTF1, SARS2, STOML1, THNSL1

Column: 40478_2019_Article_705.nxml--Unnamed_13
Genes (10): CA14, CARNS1, CNP, CUEDC1, ENDOD1, ITCH, PCBP4, PPP2R3A, TMEM209, VPS4B

Column: 40478_2019_Article_705.nxml--Unnamed_1
Genes (18): ALKBH3, ATP5F1C, DNM2, FIBP, GJA4, HEYL, IGFBP4, IL7R, MAOA, NPTX2, OPALIN, PDE6B, PDGFA, PLS3, RND3, SERAC1, TLN2, TMEM185B

Column: 40478_2019_Article_705.nxml--Unnamed_5
Genes (17): ADAM10, APC, CHODL, CNTN3, COL20A1, CST7, CTTNBP2NL, DEFB1, GDF10, GNG7, HOXA6, MYB, PSPH, RAI14, SFPQ, SLC16A6, SNX8

Column: 40478_2019_705_MOESM2_ESM.xlsx-MS_vs_Control-Gene
Caption: The median cortisol level (**2**)  DE genes. (XLSX 266 kb)
Genes (1078): AATF, ABCB1, ABCE1, ABHD12, ABHD14A, ABHD3, ABHD4, ABLIM1, ACACB, ACAP3, ACTA2, ACTG2, ACVR1, ACVRL1, ADAM32, ADGB, ADGRF5, ADIRF, ADPRS, ADSS1, AFAP1L1, AGAP3, AGPAT4, AHCY, AHI1, AHSA1, AIG1, AIP, AKAP8L, AKIP1, AKIRIN1, AKR1C3, ALG1, ALKBH2, AMIGO3, AMY1C, ANAPC16, ANKHD1, ANKMY1, ANKRD16, ANKRD36B, ANKRD39, ANKRD42, ANKS3, ANKS6, ANO6, APBB3, APOOL, APP, APTX, ARAP1, ARFGAP1, ARFGAP2, ARHGAP33, ARHGAP35, ARHGEF18, ARHGEF4, ARHGEF7, ARHGEF9, ARID5B, ARL2, ARL6IP6, ARL8A, ARMC7, ARMCX4, ARPP19, ASIC1, ATE1, ATG2A, ATIC, ATL1, ATP1B4, ATP5IF1, ATP6V0C, ATP6V0E1, ATP6V1G2, AZI2, B4GALT3, BAD, BAG2, BAG3, BAG6, BBS10, BBS5, BCDIN3D, BCLAF1, BDH1, BEX2, BFAR, BLOC1S5, BLOC1S6, BMI1, BMPR1A, BORCS5, BPI, BRMS1, BST2, BTBD7, BZW2, C17orf67, C19orf25, C1QBP, C1QTNF8, C1R, C8orf82, C9orf40, CA14, CAAP1, CACFD1, CACYBP, CALCRL, CALD1, CALHM2, CALM2, CAMK2N1, CARD6, CARF, CARNS1, CASK, CASP3, CASP7, CAV1, CAV2, CAVIN1, CBFB, CCDC102A, CCDC107, CCDC117, CCDC127, CCDC167, CCDC33, CCDC39, CCDC50, CCDC7, CCL3L3, CCL4, CCL4L1, CCNB3, CCND3, CCNG1, CCNH, CCT3, CCT4, CD151, CD2BP2, CD44, CD47, CD99, CDC40, CDK20, CDK2AP2, CDKN2C, CDS1, CEACAM6, CEBPG, CENATAC, CENPB, CERCAM, CERS4, CFAP157, CFAP299, CFAP410, CFAP65, CFAP73, CFD, CFI, CHADL, CHCHD4, CHDH, CHI3L2, CHORDC1, CHST7, CIAO2A, CIMAP1C, CIMIP1, CIMIP2B, CITED4, CKB, CKLF, CKS1B, CLASRP, CLDN3, CLEC9A, CLIC2, CLIC6, CNIH4, CNOT4, CNPPD1, CNTRL, COBL, COG1, COL16A1, COL9A3, COLEC12, COLGALT1, COMMD4, COMMD6, COQ8A, CORO7, COX11, COXFA4L2, CP, CPEB1, CPNE1, CPQ, CREB3, CREBRF, CRK, CRYZ, CS, CSKMT, CTNNBIP1, CTNNBL1, CTSF, CTTN, CXXC1, CYB5A, CYB5R5, D2HGDH, DACT3, DBNL, DCAF16, DCAF7, DCHS1, DCN, DDIT4L, DDX1, DDX19A, DEDD2, DEFA4, DESI2, DHCR7, DHRS13, DHX38, DISP1, DKK3, DLX3, DNAH2, DNAI1, DNAI2, DNAJA1, DNAJB13, DNAJB6, DNAJC18, DNAJC27, DNM1L, DOP1A, DPF3, DPP6, DRC12, DSCAML1, DST, DTD1, DTNA, DUSP26, DUSP9, DUT, DVL1, DYNC1H1, E2F6, EBNA1BP2, ECSCR, EDA, EDC4, EDEM3, EEF1A1, EEF1G, EFS, EGR1, EGR2, EGR3, EI24, EIF1AD, EIF2B4, EIF3C, EIF4B, EIF4E, EIF4E1B, EIF4G2, ELMOD3, EMCN, EMP2, ENAH, ENG, ENOSF1, ENTREP3, EPB41L1, EPC2, EPHX1, EPM2A, EQTN, ERGIC3, ERLEC1, ESPNL, ETV2, EWSR1, EXOSC9, FADD, FAIM2, FAM120A, FAM216B, FAM221B, FAM32A, FANCB, FANCC, FANCF, FARP1, FBRSL1, FBXL17, FBXL4, FBXO3, FBXO8, FBXW4, FBXW5, FCAR, FCHSD2, FGF11, FHIP2B, FHIT, FKBP15, FKBP4, FLNA, FLOT2, FLVCR1, FMO3, FNDC3B, FOSB, FOXO4, FOXRED2, FREM3, FRMD3, FSCN1, FTL, FUNDC2, FXR1, GALK1, GALM, GALNT15, GALNT18, GAN, GATAD2B, GATD3, GCC1, GEMIN6, GEN1, GET4, GHRL, GIPC1, GLDN, GLI4, GNA12, GNAI3, GNAO1, GNG12, GNPDA1, GOLGA8A, GON4L, GOT2, GPALPP1, GPI, GPR146, GPSM1, GREB1L, GTF2E2, H1-2, H2AC13, H2BC18, HAPSTR1, HBP1, HBS1L, HDAC5, HDLBP, HENMT1, HHATL, HID1, HIP1R, HNRNPD, HNRNPDL, HNRNPH3, HNRNPK, HOATZ, HS1BP3, HSBP1, HSCB, HSD17B7, HSP90AA1, HSP90AB1, HSP90B1, HSPA1A, HSPA1L, HSPA4, HSPA4L, HSPA6, HSPA8, HSPB1, HSPD1, HSPE1, HSPH1, HTATIP2, HTRA1, HTRA2, IDH1, IER5, IFITM1, IFITM2, IFNAR1, IFT172, IGBP1, IGFBP7, IGFL2, IL10RB, IL6ST, ILK, IMMP2L, INTS6L, IPO5, IRF2BP2, ITGAX, ITGB1BP1, ITGB5, ITIH4, ITPRID2, ITSN1, IVD, IZUMO4, JADE1, JAM2, JCAD, JTB, KANK2, KBTBD11, KCNU1, KCTD11, KCTD20, KCTD21, KDSR, KEAP1, KHNYN, KHSRP, KIF11, KLF3, KLHDC4, KNDC1, KRCC1, KRTAP4-9, KRTAP5-4, KRTAP5-8, LAMA2, LAMB2, LARP6, LASP1, LDB3, LDLRAD2, LDOC1, LENG9, LEPR, LGALS3, LGR4, LIPE, LIX1L, LLGL2, LMAN2L, LMLN, LMTK1, LRP10, LRP4, LRRC49, LRRC70, LSM10, LTAP1, LY6H, LYPD1, LYRM9, MAD2L2, MAF1, MAGI1, MAN2A2, MAP3K20, MAPK4, MAPK8IP3, MAT2A, MAX, MCCC2, MCUR1, MED25, MEF2B, METTL13, METTL18, MFAP1, MFAP3, MFSD6, MGAT1, MGST1, MICAL3, MICB, MNT, MOB4, MORC2, MPG, MPP2, MROH7, MRPL18, MRPL21, MRPL27, MRPL34, MRPL36, MRPL55, MRPS14, MRPS22, MRPS25, MSANTD3, MSTO1, MTCH1, MVB12B, MXI1, MYBPHL, MYH7B, MYL12A, MYL6, MYLK3, MYO10, MYO5A, NAIF1, NALCN, NAP1L1, NAPG, NCAPG, NCK1, NCOR2, NDST1, NDUFA10, NDUFS1, NDUFV1, NECAP2, NEDD1, NEDD9, NFASC, NFATC3, NFIB, NHLRC3, NLK, NOP53, NOXA1, NPEPL1, NPR2, NR1H2, NR1H3, NR2F2, NSA2, NSUN2, NSUN6, NTAN1, NTM, NTN1, NTNG2, NUBP2, NUDC, NUDT1, NUDT3, NUDT5, NUDT9, NUFIP2, NUP98, NUTM2A, NUTM2F, OCIAD1, ODAD1, OGDHL, OGG1, OPLAH, OR2W1, OR5H14, OSGEP, OSTC, OVCA2, P3H2, P3H4, P4HA1, P4HA2, P4HB, PA2G4, PABPC4L, PABPN1, PACS2, PALLD, PAPOLA, PARL, PARP9, PCBD1, PCBP4, PCDH18, PCM1, PCSK5, PCYOX1L, PDCD2, PDE5A, PDGFC, PDIA4, PDIA6, PDLIM5, PECAM1, PEX1, PFDN6, PGF, PGPEP1, PHB1, PHF3, PIAS2, PIGF, PIK3C2B, PINK1, PKDCC, PLCD4, PLEKHF2, PLEKHG3, PLIN2, PLOD1, PLOD3, PLPBP, PLPP4, PLXNB3, PMF1, PML, PNKP, PNPLA7, POGLUT3, POLD2, POLDIP3, POLE4, POLR1D, POLR2A, POLR2E, POLR2F, POR, POTED, POTEE, PPARGC1A, PPIB, PPIC, PPID, PPIF, PPIH, PPL, PPM1D, PPM1M, PPP1R12B, PPP1R12C, PPP1R16B, PPP1R2, PPP2CB, PPP2R5A, PPRC1, PRADC1, PREB, PRKCH, PRKD2, PRMT2, PRMT7, PRODH, PRPF38B, PRR13, PRR29, PRR7, PRRX1, PSAP, PSMB8, PSME1, PSMG1, PSMG3, PTAR1, PTDSS2, PTGDS, PTGES3, PTMA, PTOV1, PTPN12, PTPN13, PTPRB, PTPRS, PWP1, PYCR1, PYGO2, RAB13, RAB23, RAB3IP, RABL2A, RACK1, RAF1, RALA, RALGPS2, RALY, RAN, RASGRF1, RASSF5, RBKS, RBM23, RBP2, RBSN, RC3H2, RCAN2, RCC1, RCN1, RCOR2, RELA, REPS1, RETREG2, REXO2, RFTN2, RFX7, RGL2, RGS11, RHOJ, RIC8A, RIC8B, RMND5B, RNF114, RNF126, RNF145, RNF7, RNPC3, RORC, RP2, RP9, RPAIN, RPL10, RPL10L, RPL13A, RPL15, RPL17, RPL18, RPL23A, RPL26L1, RPL29, RPL30, RPL34, RPL35, RPL39, RPL5, RPL6, RPL7, RPLP0, RPS10, RPS14, RPS15A, RPS16, RPS17, RPS18, RPS19, RPS19BP1, RPS2, RPS27A, RPS27L, RPS29, RPS3, RPS3A, RPS6KB2, RPS7, RPS9, RPSA, RPUSD2, RRAS, RRAS2, RRP7A, RSF1, RSL24D1, RSU1, RTF1, RTN4, RTN4IP1, RUBCN, RUFY1, RUFY2, RUNX3, S100A10, S100A6, S1PR3, SAMTOR, SAP30L, SAPCD2, SARDH, SCFD1, SDF2, SDF2L1, SDHD, SEC22A, SEC23IP, SELENOK, SEMA3B, SERBP1, SERF2, SERHL2, SERPINA3, SERPINB10, SETX, SEZ6L2, SF1, SH2D6, SH3BGR, SH3TC1, SHISA3, SHLD1, SHTN1, SIGIRR, SIK3, SIN3B, SIRT7, SIVA1, SLC12A7, SLC12A9, SLC13A4, SLC16A2, SLC20A1, SLC22A17, SLC22A5, SLC23A1, SLC25A32, SLC25A39, SLC25A44, SLC2A11, SLC35C1, SLC35E3, SLC39A8, SLC48A1, SLC4A8, SLC52A2, SLC5A3, SLC6A12, SLC7A14, SLC7A6OS, SLC9D1, SLMAP, SMAD1, SMARCA4, SMIM20, SNAPC4, SNRNP48, SNRPD1, SNTB2, SNX1, SNX2, SNX25, SNX29, SNX3, SNX7, SOCS4, SOD1, SORBS1, SORCS2, SORD, SOS1, SOWAHC, SPART, SPATA6, SPATS2L, SPEF1, SPHK2, SPOUT1, SPR, SRCIN1, SREBF1, SRP72, SRRM2, SRSF10, SRSF2, SRSF3, SRSF5, SRSF6, SSBP2, SSH1, SSR1, SSR2, ST13, ST6GALNAC6, STAG2, STARD3NL, STARD8, STBD1, STIP1, STK38, STKLD1, STMN1, STN1, STOML3, STX18, SULT1A4, SVOPL, SYNCRIP, SZRD1, TAB2, TAC3, TAC4, TAF15, TAF4B, TAF9, TAGLN2, TAOK3, TAP1, TARBP1, TARS2, TBC1D13, TBCE, TBL1X, TBL1Y, TBPL1, TCAF1, TCEAL7, TCF25, TELO2, TENT5A, TENT5C, TEX264, TGFBR2, TGM2, THAP11, THAP2, THBS3, THRA, THRAP3, THSD1, TIMM10B, TIMM13, TIMM21, TIMM8A, TIMP1, TJP2, TKFC, TLNRD1, TLR4, TM4SF18, TM9SF2, TMCC1, TMED10, TMED5, TMEM109, TMEM11, TMEM121, TMEM121B, TMEM140, TMEM175, TMEM178A, TMEM201, TMEM209, TMEM216, TMEM259, TMEM263, TMEM43, TMEM51, TMEM54, TMEM79, TMIE, TMOD3, TMSB15A, TMTC1, TMX1, TNF, TNFRSF1A, TNFSF14, TNPO1, TNS3, TOLLIP, TOM1L2, TOMM6, TPD52L1, TPM1, TPM3, TPPP, TPRN, TPST1, TPT1, TRAM2, TRAPPC9, TREM1, TREX1, TRIM14, TRIM26, TRIM4, TRIM46, TRIM47, TRIM66, TRMT112, TRMT6, TRUB2, TSPAN4, TTC19, TTC29, TTR, TTYH1, TUBA1C, TUBD1, TULP3, TUSC2, TXNDC12, TXNDC5, U2AF1, UBA3, UBAC1, UBE2A, UBE2F, UBE2L6, UBE2W, UBE3D, UBFD1, UBL5, UQCC1, UQCC2, UTP25, UTRN, UXT, VAMP1, VAMP5, VAPB, VAT1, VIRMA, VMA21, VPS37D, VPS9D1, VSTM2B, VWA1, VWA5B1, WBP1L, WDR5B, WDR70, XPA, XPO1, XRCC6, YBX1, YIPF1, YWHAZ, YY1, ZBED8, ZBTB1, ZBTB40, ZC3HAV1, ZDHHC7, ZFAND2A, ZFP82, ZFR, ZFTRAF1, ZHX1, ZMAT5, ZMPSTE24, ZMYM5, ZNF106, ZNF174, ZNF175, ZNF22, ZNF235, ZNF248, ZNF250, ZNF285, ZNF32, ZNF320, ZNF33B, ZNF358, ZNF384, ZNF395, ZNF420, ZNF436, ZNF462, ZNF473, ZNF525, ZNF544, ZNF558, ZNF561, ZNF614, ZNF615, ZNF616, ZNF623, ZNF664, ZNF671, ZNF701, ZNF74, ZNF765, ZNF789, ZNF790, ZNF816, ZNF879, ZRSR2

Column: 40478_2019_705_MOESM2_ESM.xlsx-High_vs_Low_Cortisol-Gene
Caption: The median cortisol level (**2**)  DE genes. (XLSX 266 kb)
Genes (639): ABCA3, ABCA6, ABCE1, ABCG2, ABHD1, ABHD5, ACADM, ACBD6, ACRBP, ACSL5, ADAMTS8, ADSS1, AFG3L2, AGA, AGGF1, AGL, AGO4, AHSA1, ANGPT2, ANKMY1, ANKRD13A, ANKRD16, ANXA7, AP5S1, APLN, APOC4, APOL1, AQP6, ARMC1, ASB1, ASGR2, ASIC1, ASPNAT, ASTN1, ATF2, ATG2A, ATOH8, ATP1B1, ATP5F1C, ATP5IF1, ATRN, BAG1, BAG3, BAIAP2L2, BATF, BCL3, BCL6, BCO2, BEX3, BIRC3, BNIPL, BORCS5, BPNT2, BRWD1, BTBD9, BZW1, C11orf58, C17orf67, C17orf75, C1QB, C2CD4D, C2orf72, C6orf120, C8orf82, CA14, CA5B, CABP7, CACYBP, CADM2, CALCOCO2, CALR, CAMK2N1, CASP4, CASP5, CBFB, CCND1, CCNL2, CCNQ, CCT3, CCT6B, CD163, CD200, CD46, CDC27, CDH1, CDK2AP2, CDK5RAP2, CDS2, CEBPB, CENPN, CHMP1B, CHORDC1, CIRBP, CKAP2, CLASP2, CLCC1, CLN6, CMTR1, CNTN1, COG1, COG6, COL4A1, COL4A2, COMMD4, COX11, COX6C, COX7A2, COX8A, CP, CPPED1, CRELD1, CRYL1, CSRP1, CTSO, CTU1, CUEDC1, CUTA, CXADR, CYB561D2, CYB5R2, CYP21A2, DBI, DCTN2, DDIT4, DDX1, DDX46, DDX51, DENND2C, DEPP1, DERL2, DHFR2, DHX34, DHX57, DIPK1C, DIXDC1, DLG2, DMAC2L, DNAJA1, DNAJA4, DNAJB1, DNAJB11, DNAJB6, DNAJC19, DNM1L, DOLK, DPF2, DPP3, DPP8, DPY19L1, DPYSL5, DQX1, DRC10, DTWD2, DUSP23, DYNC1H1, ECE2, EEPD1, EFCAB3, EGLN3, EIF2AK2, EIF2S1, ELOB, ERLEC1, EWSR1, FAM107A, FAM131B, FAM204A, FAM76A, FANCM, FARP2, FARSB, FBXO4, FCGBP, FCGR2A, FFAR3, FGFR2, FKBP4, FKBP5, FKTN, FOXS1, FPR1, FSCN1, FUS, FXR1, GABRE, GALNT6, GCAT, GCSH, GDPD5, GFM1, GGTA1, GINM1, GINS3, GJA4, GJB1, GLDN, GLOD4, GOT2, GPR4, GPX4, GSTZ1, GTF2E1, GXYLT2, GZF1, HACL1, HEBP1, HELQ, HEYL, HGSNAT, HNRNPD, HNRNPDL, HNRNPK, HS3ST5, HSP90AA1, HSP90AB1, HSP90B1, HSPA1A, HSPA1B, HSPA5, HSPA8, HSPB1, HSPB9, HSPD1, HSPH1, HYI, IARS2, IBTK, ICA1L, ID2, IER5, IFIT3, IFITM2, IGBP1, IGDCC3, IGFBP4, IKZF2, IL33R, IL3RA, IL4R, IMMP1L, ING3, INHBA, ITCH, ITFG2, ITPRIP, JAK3, JMJD6, KANSL2, KARS1, KCNE5, KCNH8, KCNJ10, KCNJ14, KCNK12, KIF21B, KIF22, KIF2A, KIT, KLF15, KLF9, KLHL5, KLHL7, KREMEN1, KYAT3, L3MBTL4, LAIR1, LARP6, LILRB3, LIN7B, LMBR1, LPIN3, LPL, LRATD2, LRIG2, LRPPRC, LRRC17, LURAP1, LYAR, LYPLAL1, LYRM2, LYRM9, LZIC, MAGEH1, MANF, MAOA, MAP1LC3B, MAP6D1, MAPK9, MBLAC1, MBTPS2, MC1R, MCAM, MDP1, MECR, MED14, MESD, METTL8, MFN1, MFSD6, MFSD8, MIA, MICU2, MIEF2, MKKS, MKNK2, MLX, MPEG1, MPPE1, MPV17L, MRPL19, MRPL52, MRPS18B, MRPS25, MTCH2, MTFR1, MTMR11, MTR, MXI1, MYADM, MYCBP, MYL5, NAA38, NAA40, NAF1, NAGLU, NANS, NDN, NDUFB10, NDUFS1, NDUFV3, NECTIN2, NENF, NF1, NFIB, NFKB1, NFKBIA, NHLRC3, NIT2, NKAIN1, NLGN3, NMRAL1, NOG, NOL6, NPTX2, NPY, NSD2, NSMCE4A, NUDT14, NUDT18, NUDT3, NUFIP1, NUP107, OMG, OPALIN, OPLAH, OR7A5, OR7C1, ORC5, OSBPL1A, OTUD4, OVCA2, OXNAD1, P2RY12, P4HA2, PACRGL, PADI2, PAOX, PARL, PARP2, PCBD1, PCBP4, PCDH10, PCGF6, PDE4DIP, PDE8B, PDHB, PDHX, PDIA3, PDIA4, PDK4, PER3, PEX3, PEX39, PEX6, PFKFB2, PGRMC1, PHF14, PIGK, PIGT, PIM1, PJA1, PJVK, PLA1A, PLEKHG3, PLOD1, PLPP4, PLPP6, PLS3, PMF1, PNKP, PNMT, PNPT1, POLR2G, POMGNT1, PPFIA2, PPIA, PPM1K, PPP1R12B, PPP1R18, PPP1R2, PPP2R2B, PPP2R3A, PREP, PRKAA1, PRKN, PRKX, PRR22, PSAT1, PSMB1, PSMG1, PSPC1, PTN, PTP4A1, PTP4A3, PTPRA, PUF60, PWP1, PYGL, PYROXD1, RAB7B, RABEP2, RABGGTA, RAD23B, RANBP2, RASD1, RBBP9, RBM11, RBM12, RBM14, RBM4, RBP1, RBSN, RCC1, RCHY1, REC8, RERGL, RFTN1, RFX5, RHNO1, RND2, RNF13, RNF170, RNF213, RNH1, RNMT, ROGDI, RPAIN, RPL15, RPL17, RPL35, RPL7A, RPLP0, RPS14, RPS15A, RPS16, RPS17, RPS19, RPS29, RPS5, RPSA, RRAGA, RRP7A, RSAD2, RTF1, RTL8B, RTN4, RUNX1, RXRA, RXYLT1, S100A12, S100A8, S100A9, SAMM50, SAP30BP, SARS2, SCARA3, SCNM1, SDF2L1, SEH1L, SELENOT, SEMA4B, SEPSECS, SEPTIN7, SERHL2, SERPINA3, SERPINH1, SETD4, SGSH, SHC1, SIPA1L2, SLA, SLAMF8, SLC11A1, SLC14A1, SLC17A9, SLC23A3, SLC25A13, SLC25A36, SLC25A40, SLC25A46, SLC30A9, SLC35A5, SLC35B2, SLC39A14, SLC39A7, SLC48A1, SLC4A11, SLC4A8, SLC9A8, SLC9A9, SLC9B1, SLCO3A1, SLCO4A1, SMCO4, SMIM3, SNX22, SNX4, SOCS3, SOD2, SP5, SPECC1, SPG7, SPR, SREBF1, SRGN, ST13, ST6GAL2, ST7L, STEAP1, STEAP3, STIP1, STRN, SURF1, SVBP, SYNGR1, SYNRG, SYT14, SYTL2, SZRD1, TARBP1, TAS2R45, TATDN3, TCAP, TCEAL4, TEDC1, TEKT4, TGFBRAP1, TGM2, THAP3, THBS2, THNSL1, TIMM10B, TIMP1, TKFC, TLN2, TLR2, TM2D1, TMA16, TMC7, TMEM106B, TMEM121, TMEM134, TMEM135, TMEM177, TMEM18, TMEM185B, TNFRSF6B, TNFSF14, TRAPPC13, TRMT6, TRUB2, TSR3, TTC19, TTC32, TTL, TTLL11, TTYH1, TUBA1C, TUBB6, TUBGCP5, TXNDC9, TYMS, UBALD2, UBE2J1, UBFD1, UCHL3, UCHL5, UGGT2, UNC13D, UQCRC1, VCF1, VEZT, VMA22, VPS4B, VSIG4, VSTM2B, WDR44, WDR97, WNT5B, XBP1, XPA, YBEY, YBX3, YIPF1, ZBTB16, ZBTB24, ZDHHC24, ZDHHC4, ZFP82, ZFTRAF1, ZGPAT, ZIM2, ZKSCAN2, ZMYM5, ZNF10, ZNF136, ZNF174, ZNF226, ZNF3, ZNF33A, ZNF345, ZNF397, ZNF699, ZNF784, ZNF789, ZNF837, ZNF839, ZNF853, ZNRD2

Column: 40478_2019_705_MOESM2_ESM.xlsx-Mild_vs_Severe_Disease-Gene
Caption: The median cortisol level (**2**)  DE genes. (XLSX 266 kb)
Genes (263): ABCC6, ABCC8, ABCD3, ACSL5, ACTRT2, ADAM10, ADAM11, ADCY4, ADH4, AKT3, ANXA3, AOC2, APH1A, APTX, AQP3, ARG1, ARLN, ARPC2, ART5, ASAH1, ASB1, BAIAP2L2, BCL3, BEND6, BGLAP, BPNT2, BTBD1, C1orf174, C6orf120, C7orf25, CABP7, CACNA1H, CASP3, CASTOR1, CCL14, CD46, CD63, CDC27, CDS2, CELF6, CENPO, CEP170, CHMP2A, CLDN9, CLEC2B, CLIC5, CLN6, CMTR1, CPPED1, CPSF3, CRPPA, CSAG2, CST6, CTU1, CXADR, CYB5R2, CYP46A1, CYRIB, DAZAP2, DBI, DCTN2, DENND4A, DIPK1C, DMAC2L, DMPK, DNER, DPF2, DPY19L1, DPYSL5, DST, EDN1, EEPD1, EFCAB3, EGLN3, EIF2AK2, EIF4E, ERC2, ERCC8, ETHE1, F10, F2, FABP6, FAM25C, FAM91A1, FBXO4, FGF7, FH, FKTN, FOXA3, FOXO4, FPGT, GALNT1, GARIN5A, GDF10, GJA4, GLDN, GM2A, GOLGA8F, GPR4, GRIN1, GSTZ1, GTF2E1, GUCA2B, HDAC5, HEYL, HGSNAT, HNRNPA2B1, HSD17B11, IARS2, ICAM2, IFI27L1, IFIT3, IGF2BP1, IGSF3, IL1R2, IL32, IL33R, IL4R, INHBA, INSIG2, ITGAV, JPH4, KCNE5, KCNJ10, KCNK12, KDM2B, KLHDC7A, KRT18, LATS1, LCORL, LDLRAD3, LIPA, LRG1, LRPPRC, LRRC32, LTN1, MAGEB17, MAPRE1, MAT2A, MBTPS2, MEF2B, MFSD1, MFSD8, MIA, MICOS10, MKNK2, MLKL, MRPL52, MSRA, MT1X, MTX3, MYNN, NAGLU, NHLRC3, NIN, NKX6-3, NLGN3, NMD3, NR1I3, NUDT16, OLR1, OSBPL1A, OSTM1, OXTR, PACRGL, PAX6, PDE4DIP, PDE8B, PDZD2, PEG3, PFKFB2, PGGT1B, PHF11, PHKB, PLD1, PLD5, PMCH, PPFIA2, PPIA, PPT1, PRIM2, PRKAA1, PRKX, PSMB1, PSMC1, PSMD6, PWP1, RAG1, RASGRP2, RBBP9, REEP6, RNF121, RNF170, RPAIN, RPL18A, RPL22, RPL24, RPL30, RPL35, RPL37A, RPS17, RPS18, RPS23, RPS29, RTL8B, S100A8, S100A9, SEH1L, SELENOT, SEMA3F, SEMA6B, SGSH, SHISA3, SLC22A7, SLC30A5, SLC35D2, SLC9B1, SLCO4A1, SOX15, SOX30, SP3, SPINDOC, SRSF3, STARD8, STING1, STRN3, STT3B, SYNRG, TACSTD2, TATDN3, TBX2, TCF19, TCP10L, TGFB3, TGM2, THUMPD3, TIMP2, TLN2, TMC7, TMEM14C, TMEM185B, TMEM267, TMEM54, TNFRSF10D, TNFRSF6B, TOB2, TSSK6, TTL, TXNDC9, UEVLD, UQCRC1, WDFY1, WDR44, WDR5, WNT7B, YBX3, YTHDF1, YWHAQ, ZDHHC24, ZFAND6, ZNF33A, ZNF81, ZNF850
